Gene lists read by software from the paper's tables and supplementary files (Rummagene). Names were converted to human gene symbols, whatever the organism studied; row order is not kept.

Genes (31): ASF1B, BIRC5, CCNA2, CDCA3, CDCA4, CENPM, CENPN, CLSPN, DIAPH3, FBXO5, GINS2, GTSE1, KIF11, KIF23, KNSTRN, LMNB2, NCAPD3, NCAPG2, NCAPH, NDC80, NUF2, PBK, PRR11, RBM12, RFC5, RMI2, SGO2, SKA3, TOP2A, TTK, ZWINT
Column: 12885_2016_Article_2542.nxml--Gene_symbol
Caption: a cDNA microarray analysis in 11 frozen samples, and the clustering analysis showed that **3**  cDNA microarray data analysis: hierarchal cluster of gene expressions correlated with FOXM1 in 11 frozen SS samples (correlation coefficient > 0.828)FBXO5TTKCENPMKIF11SGOL2RBM12GINS2CLSPNASF1BPRR11BIRC5GTSE1C13orf3DIAPH3C16orf75NCAPD3LMNB2KIF23C15orf23NCAPHCDCA4NUF2HCAP-GTOP2ACDCA3PBKNCAPG2CCNA2ZWINTCENPNKNTC2RFC5

Paper: PMC4955131
